Paper: PMC7433349
Source: Rummagene, which extracts columns of genes from supplementary tables. Genes are given as human symbols even where the study used another organism, and not in the table's order.

Column: v1.xml-Table_1-CAR_cells
Genes (5): CD5, CD4, CCR4, TNFRSF8, CD7
